Paper: PMC6736294
Source: Rummagene, which extracts columns of genes from supplementary tables. Genes are given as human symbols even where the study used another organism, and not in the table's order.

Column: giz111_supplemental_table2_revised.xlsx-Authentic_Pair-Supplemental_Table_2_Identification_of_Easter_Yellow_Robin_gametologous_pair_located_on_the_chromosome_1A_of_Flycatcher
Caption: one version to be identifiably W- and 1 Z-linked between EYR neoW- and neoZ-1A (**Supplementary Table S2**)  Click here for additional data file
Genes (137): ABTB3, ACTR6, ALDH1L2, ALG10B, ALX1, AMIGO2, APPL2, ARHGDIB, ARID2, ART4, ASCL1, ATF7IP, ATP2B1, BEST3, BRD1, CAMK1D, CAND1, CAPRIN2, CAV2, CCDC146, CCND2, CDC123, CDHR3, CELSR1, CHADL, CHST11, CKAP4, CNOT2, CNOT4, CPSF6, CRADD, CREB3L2, DCLRE1C, DCN, DENND11, DENND2A, DENND5B, DHTKD1, DLD, DNAJB9, DNAJC2, DUSP6, DYRK2, DYRK4, E2F7, ECHDC3, ELK3, EMP1, EP300, ERP27, FAM3C, FGL2, FRS2, GPR22, GPR85, HBP1, HIPK2, HSP90B1, IFT56, IGF1, IKBIP, IL2RB, ING3, IPO8, KCND2, KCNMB4, KDM7A, KERA, KIAA1549, KMT2E, LEMD3, LMOD2, LRRN3, LTA4H, LUM, MDM2, MEIG1, MKRN1, MON2, MRPS33, MRTFA, MYRFL, NAMPT, NAPEPLD, NFYB, NR1H4, NUAK1, NUP107, OSBPL8, PAH, PANX2, PDZRN4, PHLDA1, PIM3, PLXNB2, PRICKLE1, PROSER2, PRPF18, PTPRB, PUS7, PWP1, RASD2, RASSF9, RESF1, RIC8B, RINT1, RSBN1L, SCAF11, SEMA3A, SLC13A4, SLC16A7, SLC25A3, SLC35E3, SLC38A4, SLC5A8, SLC6A15, SRGAP1, SRPK2, ST13, ST7, TDG, THAP5, TMCC3, TMEM117, TMEM263, TMEM60, TSPAN8, UPF2, USP15, USP6NL, VEZT, WBP11, YEATS4, ZBED4, ZDHHC17, ZFC3H1, ZNF800
